Gene lists read by software from the paper's tables and supplementary files (Rummagene). Names were converted to human gene symbols, whatever the organism studied; row order is not kept.

Genes (17): UBE2H ASCC2 TNS1 TBC1D22B DNAJA4 PIP4K2A ADD2 MARCHF3 TRIM10 GCLC TRIM58 SPTB OPTN DDB1 GPR15 DDI2 SSBP3
Column: mmc2.xlsx-TableS9_dge_top10-Unnamed_1

Genes (16): SSBP3 GCLC UBE2H DDB1 TRIM58 OPTN DDI2 GPR15 TBC1D22B TNS1 TRIM10 ADD2 PIP4K2A SPTB ASCC2 DNAJA4
Column: mmc2.xlsx-TableS9_dge_top10-Unnamed_2

Genes (14): APOF ADH1C REG1B CSPG4 MMP12 IGFBP2 BCHE RSPO1 DLL3 LEP GFRA1 REG3A RTN4R RPN1
Column: mmc2.xlsx-TableS10_dpe-Unnamed_1

Genes (35): GFRA3 SEC63 LINGO1 ADIPOR2 NRTN SEC61B MAGT1 REG3A NPY2R SEC62 REG1B GFRA1 DAD1 RSPO1 RPN1 LGR5 GHSR ANPEP RET RTN4 NGFR TNFRSF19 LEP RSPO2 SORT1 NPY ADIPOR1 GHRL STT3B SEC61A1 RTN4R LEPR RPN2 ADIPOQ MAG
Column: mmc2.xlsx-TableS12_stringClusters-Unnamed_4

Genes (6): UXS1 ZNF831 LRBA ETS1 MTR ABLIM1
Column: mmc2.xlsx-TableS10_dge_PRS-Unnamed_1; mmc2.xlsx-TableS10_dge_PRS-Unnamed_5

Genes (10): UXS1 ZNF831 MTR AFG2A RIC3 PPM1K ABLIM1 TLR2 LRBA ETS1
Column: mmc2.xlsx-TableS10_dge_PRS-Unnamed_4

Paper: PMC11570824
